Gene lists read by software from the paper's tables and supplementary files (Rummagene). Names were converted to human gene symbols, whatever the organism studied; row order is not kept.

Genes (965): ABCB7 ABCC4 ACADM ACAP3 ACAT1 ACSL1 ACTG1 ACTL6A ACTN4 ACTR1A ADAM23 ADI1 ADPRHL1 AIFM1 AIFM2 AK4 AK5 AKR1B1 AKT1 ALAD ALDH16A1 ALDH3B1 ALDH9A1 ALDOA ALG8 ALMS1 AMFR AMH AMOTL2 ANKRD46 ANKRD52 ANLN ANP32E ANXA1 AOX1 AP1S2 AP3M1 APEH APLP1 ARAF ARF1 ARFGAP2 ARHGAP11A ARHGAP19 ARHGAP29 ARHGAP33 ARHGEF39 ARL6IP1 ARL8B ARMC10 ARPC5 ASAP2 ASCC3 ASF1A ASF1B ASH2L ASL ASPM ATAD2 ATAD3A ATF7 ATG5 ATG7 ATL3 ATP13A3 ATP1A1 ATP1A3 ATP2B4 ATP5F1A ATP5MC3 ATP6V0E2 ATP6V1A ATP6V1B2 ATP6V1D ATP8B2 ATP8B3 ATXN10 AURKA AURKB AXL BAK1 BANF1 BCAP29 BCLAF1 BIRC5 BLM BRCA1 BRI3BP BRIP1 BTBD2 BUB1 BUB1B BYSL C11orf68 C18orf54 C3orf52 C4orf46 C6orf62 C9orf40 CACYBP CALM1 CAPNS1 CAPZA1 CBL CBX5 CCHCR1 CCM2 CCNA2 CCNB1 CCNB2 CCND3 CCNF CCT2 CCT5 CCT6A CCT7 CCT8 CD82 CD9 CDC20 CDC23 CDC27 CDC40 CDC45 CDC6 CDCA2 CDCA3 CDCA4 CDCA5 CDCA8 CDK1 CDK10 CDK16 CDK17 CDK2 CDK8 CDKN1A CDT1 CELF1 CELSR3 CEMIP2 CENPE CENPI CENPK CENPN CENPO CENPU CEP152 CEP192 CEP55 CEP70 CEP78 CEP85 CEP89 CEP97 CETN3 CHEK1 CHM CHML CHORDC1 CHPT1 CHST11 CIB1 CIP2A CIT CKAP2 CKAP2L CKAP5 CKB CKS1B CKS2 CLMN CLSPN CMAS CMTM4 CNTROB COG4 COG5 COPS3 COX8A CPNE1 CPNE3 CPNE8 CPSF2 CPSF3 CRAT CRIP2 CRTC2 CSDE1 CSE1L CTDSP1 CTNNAL1 CTNNBIP1 CTPS1 CTSL CTXN1 CUL4B CYRIB CYTH1 CYTH3 DAP DARS2 DAZAP1 DBF4B DCAF12 DCAF15 DCAKD DCP1A DCUN1D4 DDX1 DDX17 DDX50 DEGS1 DENND3 DENND6A DEPDC1 DEPDC1B DERL1 DESI2 DHDDS DHX40 DHX57 DKC1 DLAT DLG1 DLGAP5 DNA2 DNASE1 DNMT3B DNTTIP1 DPH2 DPP8 DPY19L1 DPYSL2 DPYSL3 DR1 DROSHA DSE DSN1 DTL DTYMK DUT DVL1 DYNC2I2 E2F1 E2F2 E2F7 E2F8 ECT2 EFR3A EI24 EIF2S1 EIF6 ELL2 ELOVL2 EME1 EMG1 EML2 EMP1 EMP3 ENC1 ENO1 ENO2 ENTREP3 EPB41L5 ERCC6L ERO1A ESPL1 ETF1 ETV5 EXO1 EZR FAABTP FABP5 FADS2 FAM111B FAM120A FAM167A FAM3C FANCA FANCD2 FANCG FANCI FAR1 FARP2 FARSB FASN FBXO27 FBXO3 FBXO45 FBXO5 FBXW11 FCHO1 FDPS FERMT2 FEZ2 FH FHL1 FHL2 FLNB FLOT1 FMR1 FNBP1L FNDC10 FOCAD FOSL1 FOXM1 FSD1 FSTL3 FUBP3 FUS FZD3 FZD6 FZR1 G2E3 GAA GAPDH GAS2L1 GCLM GDI1 GEMIN5 GEN1 GET1 GFPT1 GGCT GHITM GINS1 GLDC GLE1 GLO1 GMNN GNA11 GNAQ GNB4 GNE GOLT1B GOPC GOT2 GPATCH11 GPRC5A GPX8 GRAMD1A GRAMD1B GSTO1 GSTP1 GSTZ1 GTSE1 H2AX H2AZ1 H3-3B HAUS6 HAUS8 HCFC1 HDAC4 HDAC6 HDGFL3 HECA HEG1 HELLS HINT3 HIPK3 HJURP HK1 HMGB1 HMGB2 HMGB3 HMGN1 HMGN2 HMMR HNRNPA2B1 HNRNPA3 HNRNPAB HNRNPH1 HNRNPM HNRNPUL1 HOXB2 HOXB7 HSD17B12 HSD17B4 HSPA9 HSPD1 HSPG2 ICOSLG IDE IDH2 IDI1 IFFO2 IFT122 IGF2 IKBKG IL32 IL6ST ILF2 IMPA1 IMPDH2 INCENP INTS10 IPO11 IQGAP1 IQGAP3 IRAK2 IRAK4 ITGA2 ITGB1 JADE3 KAT2B KATNBL1 KCNN4 KIAA0930 KIF11 KIF14 KIF15 KIF18B KIF20A KIF20B KIF21A KIF22 KIF23 KIF2C KIF3C KIF4A KIF5C KIFC1 KLF6 KNL1 KNSTRN KNTC1 KPNA2 KRR1 KRT8 KRT80 LANCL2 LARP4B LAT2 LBR LDHA LDLR LGALS1 LIG1 LIPA LLGL1 LMBR1 LMNB1 LNPK LPCAT1 LRP3 LRRC45 LSM4 LTN1 MAD2L1 MAF1 MAGEA4 MAGEF1 MAGOHB MAP1B MAP3K3 MAPK14 MBD3 MBTPS1 MBTPS2 MCFD2 MCM10 MCM2 MCM4 MCM5 MCM6 MCM7 MCM8 MDC1 MDFIC ME2 MED21 MELK MELTF METAP1 MGST3 MICAL1 MICALL1 MKI67 MLH1 MMADHC MMP16 MMS22L MPDU1 MPHOSPH9 MRPL13 MRPL15 MRPL27 MRPL49 MRPS23 MRPS30 MSH2 MSN MSRB3 MTBP MTCL2 MTDH MTHFD1 MTHFD2 MTMR12 MTPN MTR MVD MYADM MYBL2 MYCBP MYO5A MYO9A NAA15 NAP1L1 NBN NCAPD2 NCAPD3 NCAPG NCAPG2 NCAPH NCBP2AS2 NCEH1 NCOA7 NCS1 NDC80 NDOR1 NDUFS2 NEDD1 NEIL3 NEK2 NEK4 NEK9 NELFB NFU1 NGEF NHP2 NLGN2 NNT NOLC1 NOM1 NR3C1 NRM NSD2 NSMAF NT5DC1 NUCKS1 NUDCD1 NUDCD3 NUDT1 NUDT15 NUF2 NUP155 NUP205 NUP37 NUP58 NUP85 NUSAP1 OAS3 OAT OGDH OIP5 ORC1 ORC6 OSBPL6 OTULIN OXCT1 OXR1 PAK2 PAK4 PAN2 PANK4 PAPOLA PAPSS1 PARP4 PARVB PBK PBRM1 PBX3 PCBP1 PCDHB6 PCLAF PCNA PCYOX1L PDCD10 PDLIM7 PDPK1 PDS5A PFDN2 PFKL PFN1 PFN2 PGAP1 PGD PGM2 PHF19 PHF2 PHF5A PHF6 PIGN PIGW PIK3R4 PIP4K2A PIP4K2B PKM PKMYT1 PKN3 PKP4 PLAU PLEKHG4 PLEKHG5 PLK1 PLK4 PLP2 PNMA1 POC1A POFUT2 POGLUT3 POLA1 POLA2 POLD1 POLD2 POLE POLE2 POLR2B POLR2G POLR3A POLR3B POM121 POM121C POMGNT1 PPM1E PPM1F PPP2R1B PPP4R4 PRC1 PREPL PRIM2 PRKAA1 PRKACA PRMT5 PRPF40A PRPS1 PRPS2 PRR11 PRRC2C PSMA3 PSMA4 PSMB2 PSMC2 PSMD1 PSMD14 PSME1 PSPH PSRC1 PTBP3 PTK2 PTMS PTPA PTPN14 PTPN23 PTPN9 PTS PTTG1 PUDP PURA PYGB QSOX2 RAB14 RAB18 RABAC1 RABGGTB RACGAP1 RAD17 RAD21 RAD23A RAD51 RAN RANBP1 RANBP2 RASSF3 RB1 RBBP7 RBM24 RBMX RECQL4 REEP4 REPS1 RETSAT RFC1 RFC2 RFC3 RFC4 RFC5 RFWD3 RHPN2 RIDA RILPL2 RIOK1 RMDN1 RMDN3 RMI1 RNF10 RNF141 RNF182 RP2 RPA1 RPA3 RPE RPL39L RPL6 RPS26 RPS7 RRM1 RRM2 RSF1 RSRC1 RTCB RTL8A RTL8C S100A10 S1PR1 SACK1D SACM1L SAMD1 SAMD8 SAP18 SAPCD2 SASS6 SC5D SCCPDH SCD SCML1 SCML2 SCO1 SCRN1 SDC1 SDHAF1 SDHB SDHD SEC24A SEH1L SELENOI SEMA4B SEPTIN10 SERBP1 SERPINA1 SERPINB8 SERPINE1 SESN1 SF3B3 SF3B5 SGCB SGO2 SGPP1 SGSH SHCBP1 SHISA5 SHMT1 SIVA1 SKA1 SKA3 SLAIN2 SLC12A4 SLC16A1 SLC16A3 SLC23A2 SLC25A1 SLC25A40 SLC26A2 SLC27A4 SLC2A1 SLC35A4 SLC35B4 SLC35F2 SLC35G2 SLC38A12 SLC44A1 SLC46A3 SLC4A1AP SLC4A7 SLC6A6 SLC71A2 SLF2 SMARCA5 SMARCAD1 SMC1A SMC3 SMC4 SMC5 SMCHD1 SMG9 SMIM14 SMPD4 SMTN SNRNP40 SNRPA1 SNRPB SNTA1 SOAT1 SOD2 SORBS3 SPAG5 SPAG7 SPC24 SPC25 SPDL1 SPIN4 SPTBN1 SPTSSA SREBF1 SREBF2 SRP72 SRPK1 SRSF1 SRSF2 SRSF3 SSR2 STAG1 STAM STAM2 STARD4 STC1 STIL STK24 STK26 STK3 STK38L STK39 STK4 STMN1 STMN3 STRADB STRN STT3B STX2 STX7 SUB1 SUCLG1 SUCLG2 SUPT6H SYMPK SYNE2 SYNGR2 SYNJ2 TACC1 TACC3 TAF4 TAF9B TAGLN2 TALDO1 TANK TAP2 TASOR2 TBC1D5 TBCD TBCEL TBL3 TCEA2 TCF19 TECR TELO2 TFDP1 TFPI2 TGFBI TGFBR3 TGM2 TICRR TIPRL TK1 TLCD4 TMED8 TMEM106C TMEM11 TMEM158 TMEM170A TMEM170B TMEM183A TMEM245 TMEM64 TMEM87A TMEM9 TMPO TMX4 TNKS TOMM34 TOMM40L TOMM70 TONSL TOP2A TOPBP1 TOR1AIP1 TP53INP2 TPTE TPX2 TRAF1 TRAM1 TRIM14 TRIP13 TROAP TRPV2 TSG101 TSN TSPYL4 TTC21B TTF2 TTK TTLL5 TUBA1A TUBA1B TUBA1C TUBB TUBB4B TUBB6 TUBG1 TXN TXNL4A TYMS UAP1 UBA6 UBASH3B UBB UBE2C UBE2D3 UBE2M UBE2S UBE2T UBQLN1 UBR7 UGDH UGT8 USP1 USP11 USP12 USP13 USP22 USP46 USP5 VANGL1 VARS1 VAV2 VBP1 VGF VPS51 VRK1 WASF2 WDR3 WDR36 WDR62 WDR90 XPO5 XPOT XRCC1 XRN2 YBX2 YIF1B YWHAH YWHAQ ZC3H15 ZC3H18 ZDHHC18 ZDHHC7 ZHX3 ZMPSTE24 ZMYND8 ZNF318 ZNF367 ZNF488 ZNF76 ZWINT
Column: supp_gad.303784.117_Supplemental_Table_S1_RNA-seq.xlsx-shH2AFZ_Down_Genes-annotation
Caption: Supplemental Material

Genes (724): AASDHPPT ABCA3 ABCD1 ABCF1 ABITRAM ACD ACOT7 ACTG1 ACTL6A ADAM10 ADD2 ADK AFG3L2 AGFG1 AGK AIFM2 AIP AK4 AKR1B1 ALDOA AMD1 ANKRD52 ANLN ANP32E ANTXR1 AP1AR AP1M1 AP1S2 AP2B1 APLP1 APPL1 ARFGEF3 ARHGAP11A ARHGAP19 ARHGAP29 ARHGAP45 ARHGDIA ARL2 ARL2BP ARL6IP6 ARMC6 ARPC1B ARPC5 ARPP19 ASCC2 ASCC3 ASPSCR1 ATP13A1 ATP1A3 ATP5F1A ATP6V0E2 ATP6V1G1 ATXN2L AURKA AURKB B4GALT6 BAG3 BIRC5 BRCA1 BRD3 BRIX1 BTBD3 BUB1 BUB1B BUB3 BUD23 BYSL BZW1 C11orf24 C2CD5 C4orf46 C5orf24 CA2 CABIN1 CAD CALM1 CAPN1 CAPN2 CAPNS1 CAPZA1 CAPZA2 CAPZB CARNMT1 CASC3 CASP2 CAT CCDC86 CCDC88A CCN2 CCNA2 CCNB1 CCNB2 CCND3 CCNDBP1 CCNE1 CCNF CCNK CCT4 CCT5 CCT7 CCT8 CD9 CDC123 CDC20 CDC23 CDC42EP3 CDC50A CDC6 CDCA3 CDCA5 CDCA8 CDK1 CDK16 CDK2 CDR2L CDT1 CENPA CENPB CENPE CENPK CEP20 CEP55 CEP85 CHAF1B CHEK1 CHMP1A CIAPIN1 CIZ1 CKS1B CKS2 CLASP2 CMAS CMPK1 CNBP COA1 COPS3 CPNE1 CPNE3 CPNE8 CPSF2 CRYBG1 CS CTDSP2 CTNNA1 CYCS CYRIB DARS2 DAXX DBF4B DBNDD1 DCAF15 DCAF16 DDX1 DDX10 DDX21 DDX46 DEPDC1 DIAPH1 DIMT1 DIP2B DISP2 DKC1 DLAT DLGAP5 DNA2 DNAAF5 DNAJB6 DNM1L DNMBP DNMT1 DPF1 DPH2 DPP9 DPYSL3 DR1 DRAP1 DSCC1 DSG2 DUT DVL1 DYNC2H1 E2F2 E2F4 E2F8 EBNA1BP2 ECI2 ECT2 EED EEF2K EIF1AX EIF3D EIF4A3 EIF4EBP1 EIF6 ELOVL2 EML2 ENO1 ESD ESPL1 ETFA EVL EXOSC2 EXOSC5 EXT1 FAABTP FABP5 FADS1 FAM111B FAM120A FANCA FANCD2 FAR1 FARSA FASN FASTKD4 FBL FBRSL1 FBXO17 FBXO21 FBXO27 FBXO5 FECH FERMT2 FH FHL1 FHL2 FKBP8 FLII FN3KRP FOSL1 FSCN1 FSD1 FZR1 G0S2 G2E3 GABARAPL2 GALNT13 GCA GDAP1 GDI2 GEMIN5 GGA2 GINS3 GJC1 GLDC GLS GMNN GNB4 GNG12 GNPAT GORASP1 GPI GPN1 GPRC5A GRAMD1A GSKIP GSS GTF3C6 GTSE1 H2AZ1 H2AZ2 HACD2 HAUS6 HBS1L HDGFL3 HEATR1 HELLS HIF1A HIPK2 HJURP HMGB1 HMGB2 HMGB3 HMMR HNRNPA1 HNRNPAB HNRNPR HOXB2 HPRT1 HSDL2 HSP90AA1 HSPD1 IDE IFRD2 IGF2 ILF2 IMP4 IMPA1 IMPDH1 IMPDH2 INA INF2 IPO11 IPO9 IQGAP1 IRF2BPL ITGA4 ITGB1BP1 JAM3 KCTD15 KCTD20 KIAA1549L KIF18B KIF20A KIF20B KIF21A KIF22 KIF23 KIF2C KIF4A KIF5C KIFC1 KLHL21 KNL1 KPNA2 KRR1 KRTAP2-3 LAP3 LAS1L LDHA LDHB LDLR LGALS1 LMF2 LPIN1 LRP11 LRP12 LRRC59 LRRC8C LTBP4 MAD1L1 MAD2L1 MAEA MAK16 MAP1B MAP1S MAP3K4 MAPK1 MAPK3 MAPK8IP2 MAPK9 MBD3 MCM10 MCM2 MCM3 MCM4 MCM5 MCM6 MCM7 MCU MDH1 MDH2 MECR MED30 METAP2 METTL26 MICAL1 MICALL1 MINK1 MKI67 MMS19 MORF4L1 MORF4L2 MPDU1 MRPL15 MRPL3 MRPL58 MRPS35 MT2A MTAP MTCL2 MTDH MTHFD1 MTMR1 MTPN MYBBP1A MYO1C MYO5A MZT2A NAA25 NACC2 NAP1L1 NAP1L4 NBEAL2 NBR1 NCAPD2 NCAPG NCAPH NCBP1 NCLN NDC80 NDUFAF3 NDUFB10 NDUFV1 NFKB1 NFYC NHP2 NIPSNAP3A NLE1 NOC3L NOL6 NOP10 NOP14 NOP16 NOP2 NOP58 NRBF2 NRM NSD2 NSF NSFL1C NSMAF NTSR1 NUB1 NUCKS1 NUDT19 NUP155 NUP188 NUP62 NUP85 NUSAP1 OGFR OGFRL1 ORC6 OSBPL1A OSTF1 OTUD4 OTUD6B OXSR1 PAICS PAK4 PALLD PALM3 PARPBP PBK PBX3 PCBP1 PCIF1 PCNA PERP PES1 PEX2 PFAS PFKL PFKP PGD PHB1 PHB2 PHKA1 PHLDA1 PIK3CB PIK3R4 PKMYT1 PKN3 PLCB3 PLK1 PLK4 PLPPR2 PLS3 PM20D2 PNMA1 POLA2 POLD1 POLE POLE3 POLG POLR1F POLRMT POM121 PPA1 PPFIBP1 PPP1R12A PPP2R1B PPP3CA PRC1 PRKAB1 PRKCD PROCR PRPS1 PRPS2 PRR11 PRR14 PSMB6 PSMC3 PSMD1 PSMD11 PSMD14 PSMD2 PSMD4 PSMD8 PTGES3 PTGR3 PTMS PTPN23 PXK PYGB PYGO1 R3HDM1 RAB31 RAB35 RAB7A RABGGTB RAC3 RAD51 RAI14 RAN RANBP1 RAP1GAP2 RARG RARS1 RASA1 RAVER1 RB1 RBBP7 RBM14 RBM24 RCC2 RECQL4 REEP2 RERE RFC3 RFK RNF11 RNF19B RNF44 RNGTT RPA1 RPAP1 RPF2 RPIA RPL27A RPS6KA1 RPS6KA3 RRAGA RRM1 RRM2 RRP1B RRS1 RSPRY1 RTL8A RTL8C RTRAF SACK1D SAMD1 SARAF SCAMP3 SCARB2 SEC14L1 SEC22C SEC24B SELENOI SELENON SEMA6B SERINC3 SERPINE1 SET SF3B3 SF3B4 SFT2D1 SGCB SGO2 SHISA5 SHMT2 SINHCAF SKA1 SKAP2 SKIC3 SLAIN1 SLC25A1 SLC25A19 SLC25A22 SLC25A40 SLC25A5 SLC27A4 SLC29A1 SLC35B2 SLC35B4 SLC35F2 SLC35G2 SLC39A10 SLC39A14 SLC39A6 SLC39A8 SLC44A1 SLC4A7 SLC4A8 SLC5A6 SLC6A15 SMARCA1 SMARCC2 SMC4 SNAPC3 SNRPB SNRPE SORBS3 SPAG5 SPC24 SPIN4 SPP1 SPRY2 SREBF1 SRI SRM SRPK1 SRPRB SSH1 STEAP1 STEAP2 STK26 STK4 STRN SUPT6H SYMPK SYNGR2 SZRD1 TAF5 TAF6 TAF9B TALDO1 TAPBP TARDBP TBC1D2B TBCB TBCEL TBL3 TCP1 TELO2 TEX10 TFRC TGFB1 THAP4 THBS1 THOC7 TIMM22 TIMM50 TK1 TLCD3A TM4SF1 TMEM101 TMEM158 TMEM245 TMEM41A TMEM50A TMEM70 TMOD3 TNFRSF21 TOMM20 TOMM70 TOP2A TPD52 TPX2 TRA2B TRABD2A TRIM14 TRIM28 TRIP13 TRIP6 TRPC4AP TSPYL1 TSPYL4 TSPYL5 TTC27 TTC7B TTF2 TTK TUBA1A TUBA1B TUBA1C TXN TYMS TYW3 UAP1 UBASH3B UBB UBE2C UBE2S UBL7 UBQLN2 UBQLN4 UCHL1 UCHL5 UGDH UNG UQCRB UQCRC1 USB1 USP10 USP11 USP13 USP14 USP36 UTP18 UTP20 VARS1 VASP VAT1 VBP1 VDAC1 VDAC3 VGF VMA21 VPS4B VTA1 WASF2 WBP2 WDR35 WDR36 WDR46 WDR62 XPNPEP1 XPO5 XPO7 YIPF5 YME1L1 YY1 ZBTB41 ZDHHC18 ZDHHC23 ZFAND3 ZFYVE21 ZMPSTE24 ZPR1 ZW10 ZWINT
Column: supp_gad.303784.117_Supplemental_Table_S1_RNA-seq.xlsx-shH2AFV_Down_Genes-id
Caption: Supplemental Material

Genes (727): AASDHPPT ABCA3 ABCD1 ABCF1 ABITRAM ACD ACOT7 ACTG1 ACTL6A ADAM10 ADD2 ADK AFG3L2 AGFG1 AGK AIFM2 AIP AK4 AKR1B1 ALDOA AMD1 ANKRD52 ANLN ANP32E ANTXR1 AP1AR AP1M1 AP1S2 AP2B1 APLP1 APPL1 ARFGEF3 ARHGAP11A ARHGAP19 ARHGAP29 ARHGAP45 ARHGDIA ARL2 ARL2BP ARL6IP6 ARMC6 ARPC1B ARPC5 ARPP19 ASCC2 ASCC3 ASPSCR1 ATP13A1 ATP1A3 ATP5F1A ATP6V0E2 ATP6V1G1 ATXN2L AURKA AURKB B4GALT6 BAG3 BIRC5 BRCA1 BRD3 BRIX1 BTBD3 BUB1 BUB1B BUB3 BUD23 BYSL BZW1 C11orf24 C2CD5 C4orf46 C5orf24 CA2 CABIN1 CAD CALM1 CAPN1 CAPN2 CAPNS1 CAPZA1 CAPZA2 CAPZB CARNMT1 CASC3 CASP2 CAT CCDC86 CCDC88A CCN2 CCNA2 CCNB1 CCNB2 CCND3 CCNDBP1 CCNE1 CCNF CCNK CCT4 CCT5 CCT7 CCT8 CD9 CDC123 CDC20 CDC23 CDC42EP3 CDC50A CDC6 CDCA3 CDCA5 CDCA8 CDK1 CDK16 CDK2 CDR2L CDT1 CENPA CENPB CENPE CENPK CEP20 CEP55 CEP85 CHAF1B CHEK1 CHMP1A CIAPIN1 CIZ1 CKS1B CKS2 CLASP2 CMAS CMPK1 CNBP COA1 COPS3 CPNE1 CPNE3 CPNE8 CPSF2 CS CTDSP2 CTNNA1 CYCS CYRIB DARS2 DAXX DBF4B DBNDD1 DCAF15 DCAF16 DCP1A DDX1 DDX10 DDX21 DDX46 DEPDC1 DIAPH1 DIMT1 DIP2B DISP2 DKC1 DLAT DLGAP5 DNA2 DNAAF5 DNAJB6 DNM1L DNMBP DNMT1 DPF1 DPH2 DPP9 DPYSL3 DR1 DRAP1 DSCC1 DSG2 DUT DVL1 DYNC2H1 E2F2 E2F4 E2F8 EBNA1BP2 ECI2 ECT2 EED EEF2K EIF1AX EIF3D EIF4A3 EIF4EBP1 EIF6 ELOVL2 EML2 ENO1 EPOP ESD ESPL1 ETFA EVL EXOSC2 EXOSC5 EXT1 FAABTP FABP5 FADS1 FAM111B FAM120A FANCA FANCD2 FAR1 FARSA FASN FASTKD4 FBL FBRSL1 FBXO17 FBXO21 FBXO27 FBXO5 FECH FERMT2 FH FHL1 FHL2 FKBP8 FLII FN3KRP FOSL1 FSCN1 FSD1 FZR1 G0S2 G2E3 GABARAPL2 GALNT13 GCA GDAP1 GDI2 GEMIN5 GGA2 GINS3 GJC1 GLDC GLS GMNN GNB4 GNG12 GNPAT GORASP1 GPI GPN1 GPRC5A GRAMD1A GSKIP GSS GTF3C6 GTSE1 H2AZ1 H2AZ2 HACD2 HAUS6 HBS1L HDGFL3 HEATR1 HELLS HIF1A HIPK2 HJURP HMGB1 HMGB2 HMGB3 HMMR HNRNPA1 HNRNPAB HNRNPR HOXB2 HPRT1 HSDL2 HSP90AA1 HSPD1 IDE IFRD2 IGF2 ILF2 IMP4 IMPA1 IMPDH1 IMPDH2 INA INF2 IPO11 IPO9 IQGAP1 IRF2BPL ITGA4 ITGB1BP1 JAM3 KCTD15 KCTD20 KIAA1549L KIF18B KIF20A KIF20B KIF21A KIF22 KIF23 KIF2C KIF4A KIF5C KIFC1 KLHL21 KNL1 KPNA2 KRR1 KRTAP2-3 LAP3 LAS1L LDHA LDHB LDLR LGALS1 LMF2 LPIN1 LRP11 LRP12 LRRC59 LRRC8C LTBP4 MAD1L1 MAD2L1 MAEA MAK16 MAP1B MAP1S MAP3K4 MAPK1 MAPK3 MAPK8IP2 MAPK9 MBD3 MCM10 MCM2 MCM3 MCM4 MCM5 MCM6 MCM7 MCU MDH1 MDH2 MECR MED30 METAP2 METTL26 MICAL1 MICALL1 MINK1 MKI67 MMS19 MORF4L1 MORF4L2 MPDU1 MRPL15 MRPL3 MRPL58 MRPS35 MT2A MTAP MTCL2 MTDH MTHFD1 MTMR1 MTPN MYBBP1A MYO1C MYO5A MZT2A NAA25 NACC2 NAP1L1 NAP1L4 NBEAL2 NBR1 NCAPD2 NCAPG NCAPH NCBP1 NCLN NDC80 NDUFAF3 NDUFB10 NDUFV1 NFKB1 NFYC NHP2 NIPSNAP3A NLE1 NOC3L NOL6 NOP10 NOP14 NOP16 NOP2 NOP58 NRBF2 NRM NSD2 NSF NSFL1C NSMAF NTSR1 NUB1 NUCKS1 NUDT19 NUP155 NUP188 NUP62 NUP85 NUSAP1 OGFR OGFRL1 ORC6 OSBPL1A OSTF1 OTUD4 OTUD6B OXSR1 PAICS PAK4 PALLD PALM3 PARPBP PBK PBX3 PCBP1 PCGF2 PCIF1 PCNA PERP PES1 PEX2 PFAS PFKL PFKP PGD PHB1 PHB2 PHKA1 PHLDA1 PIK3CB PIK3R4 PKMYT1 PKN3 PLCB3 PLK1 PLK4 PLS3 PM20D2 PNMA1 POLA2 POLD1 POLE POLE3 POLG POLR1F POLRMT POM121 POM121C PPA1 PPFIBP1 PPP1R12A PPP2R1B PPP3CA PRC1 PRKAB1 PRKCD PROCR PRPS1 PRPS2 PRR11 PRR14 PSMB6 PSMC3 PSMD1 PSMD11 PSMD14 PSMD2 PSMD4 PSMD8 PTGES3 PTGR3 PTMS PTPN23 PXK PYGB PYGO1 R3HDM1 RAB31 RAB35 RAB7A RABGGTB RAC3 RAD51 RAI14 RAN RANBP1 RAP1GAP2 RARG RARS1 RASA1 RAVER1 RB1 RBBP7 RBM14 RBM24 RCC2 RECQL4 REEP2 RERE RFC3 RFK RFLNA RNF11 RNF19B RNF44 RNGTT RPA1 RPAP1 RPF2 RPIA RPL27A RPS6KA1 RPS6KA3 RRAGA RRM1 RRM2 RRP1B RRS1 RSPRY1 RTL8A RTL8C RTRAF SACK1D SAMD1 SARAF SCAMP3 SCARB2 SEC14L1 SEC22C SEC24B SELENOI SELENON SEMA6B SERINC3 SERPINE1 SET SF3B3 SF3B4 SFT2D1 SGCB SGO2 SHISA5 SHMT2 SINHCAF SKA1 SKAP2 SKIC3 SLAIN1 SLC25A1 SLC25A19 SLC25A22 SLC25A40 SLC25A5 SLC27A4 SLC29A1 SLC35B2 SLC35B4 SLC35F2 SLC35G2 SLC39A10 SLC39A14 SLC39A6 SLC39A8 SLC44A1 SLC4A7 SLC4A8 SLC5A6 SLC6A15 SMARCA1 SMARCC2 SMC4 SNAPC3 SNRPB SNRPE SORBS3 SPAG5 SPC24 SPIN4 SPP1 SPRY2 SREBF1 SRI SRM SRPK1 SRPRB SSH1 STEAP1 STEAP2 STK26 STK4 STRN SUPT6H SYMPK SYNGR2 SZRD1 TAF5 TAF6 TAF9B TALDO1 TAPBP TARDBP TBC1D2B TBCB TBCEL TBL3 TCP1 TELO2 TEX10 TFRC TGFB1 THAP4 THBS1 THOC7 TIMM22 TIMM50 TK1 TLCD3A TM4SF1 TMEM101 TMEM158 TMEM245 TMEM41A TMEM50A TMEM70 TMOD3 TNFRSF21 TOMM20 TOMM70 TOP2A TPD52 TPX2 TRA2B TRABD2A TRIM14 TRIM28 TRIP13 TRIP6 TRPC4AP TSPYL1 TSPYL4 TSPYL5 TTC27 TTC7B TTF2 TTK TUBA1A TUBA1B TUBA1C TXN TYMS TYW3 UAP1 UBASH3B UBB UBE2C UBE2S UBL7 UBQLN2 UBQLN4 UCHL1 UCHL5 UGDH UNG UQCRB UQCRC1 USB1 USP10 USP11 USP13 USP14 USP36 UTP18 UTP20 VARS1 VASP VAT1 VBP1 VDAC1 VDAC3 VGF VMA21 VPS4B VTA1 WASF2 WBP2 WDR35 WDR36 WDR46 WDR62 XPNPEP1 XPO5 XPO7 YIPF5 YME1L1 YY1 ZBTB41 ZDHHC18 ZDHHC23 ZFAND3 ZFYVE21 ZMPSTE24 ZPR1 ZW10 ZWINT
Column: supp_gad.303784.117_Supplemental_Table_S1_RNA-seq.xlsx-shH2AFV_Down_Genes-annotation
Caption: Supplemental Material

Genes (738): AAGAB AARS1 ABCD2 ABHD4 ABITRAM ACSL4 ADAM11 ADD1 ADM ADNP AEBP2 AFF1 AGO1 AGPAT3 ALCAM ALDH5A1 ALKBH2 ALS2 AMIGO2 AMOT ANKIB1 ANKRD11 ANKRD40 ANO6 ANXA11 AP2M1 AP3D1 AP5Z1 APBB2 APLP2 APMAP APP ARFGEF2 ARGLU1 ARID1B ARID3B ARL6IP5 ARPC3 ARRDC3 ASB6 ASH1L ASIC1 ASNS ASPHD1 ATF6 ATF6B ATG101 ATG14 ATP6AP1 ATP6V0E1 ATRN ATXN1 ATXN1L ATXN7L3B AZI2 B3GAT3 B4GALT1 B4GALT5 B4GALT6 BACH1 BAG5 BAZ2A BBC3 BBX BCAT1 BCCIP BCL6 BDNF BFAR BICD2 BID BIN1 BIRC2 BIRC3 BLOC1S6 BLTP2 BMPR2 BRD4 BRK1 BRWD3 BSDC1 BTBD3 BTBD7 C22orf39 C2CD2 C6orf120 C8orf33 C9orf78 CABLES1 CACNA2D1 CACUL1 CALCOCO1 CALD1 CAMK1D CAPN5 CARS1 CAV1 CBS CCDC28A CCDC80 CCDC90B CCDC97 CCNYL1 CDC14B CDC42EP1 CDK6 CDKN1B CDKN2B CDV3 CDYL CFAP57 CFDP1 CHAC1 CHAMP1 CHD2 CHD3 CHD7 CHID1 CHPF2 CHRAC1 CITED2 CLCN3 CLCN5 CLCN7 CLDN1 CLPTM1L CLU CMTM3 CMTR2 CNNM1 CNOT12 CNOT4 CNOT8 COG2 COL4A5 COLGALT1 COPS7A COX7A2L COX7C CREBBP CREBRF CRIM1 CRK CSNK1G1 CTR9 CTSA CTSC CTSD CTSF CTTN CTTNBP2NL CUL5 CUTA CUTC DACT1 DCAF10 DCAF5 DCBLD2 DCPH1 DDAH1 DDIT3 DDX18 DDX42 DEF8 DHX34 DKK3 DLC1 DNAJB4 DNAJC10 DNASE2 DOLK DPY19L3 DPYD DUSP16 DUSP22 DUSP5 DYRK1B DZIP1 E2F6 EGLN1 EIF2AK4 EIF2S3 EIF4E2 ELK3 EML4 ENTPD4 EPB41 EPHA5 EPN1 ERCC1 ERF ERGIC2 ERP29 ETS1 EXOC3 EXT1 F2R FAM120AOS FAM168A FAM199X FAM204A FAM217B FAM219B FAM222B FAM32A FAM53C FAM8A1 FAM9C FAT4 FBXL5 FBXO10 FCHO2 FGD6 FKBP14 FKBP15 FOXO3 FOXO4 FRMD5 FRMD6 FRS2 G3BP2 GABARAPL1 GALNT1 GALNT10 GALNT11 GALNT7 GATD1 GCC2 GCLC GCNT2 GDF11 GGA2 GID4 GMIP GNA12 GNS GOLGA1 GOLGA4 GOLGB1 GOLIM4 GON7 GPATCH4 GPCPD1 GPR176 GRB2 GRINA GSE1 GTF2E2 GULP1 H1-2 H2AC6 H2BC12 H2BC5 HABP4 HBP1 HDAC5 HDAC9 HERPUD1 HEXB HEXIM1 HIF1AN HIVEP2 HMG20A HMGA2 HMOX1 HNRNPF HOXC8 HPS1 HSPA5 ID2 IFNAR1 IGF1R IGF2BP3 IGF2R IGFBP3 IL1RAP IL27RA INA INPP4B INPP5K INTS14 IRS1 ISG20L2 ITGA5 ITGAV ITM2B ITM2C ITPR1 IVNS1ABP IWS1 JARID2 JDP2 JMY JPT2 JTB KBTBD8 KCTD2 KCTD3 KCTD7 KDM3A KDM4A KDM5A KDM6B KIF5A KIRREL1 KITLG KLF3 KLF9 KLHL24 KLHL36 LAMB2 LAMP1 LAPTM4A LATS2 LDB1 LENG8 LIMK1 LIN28B LPGAT1 LRATD2 LRIF1 LRRC4C LRRC8A LRRC8D LRRFIP1 LUZP1 LYSMD3 LZIC LZTFL1 MACF1 MAGI1 MAML1 MAP1LC3A MAP1LC3B MAP2 MAP3K2 MAP4K4 MARCHF8 MARCKSL1 MARF1 MARK4 MBNL2 MBTD1 MCCC1 MDK MECP2 MED13L MED15 MED28 MED29 MEF2C MEF2D MEX3C MFAP3 MGAT1 MGAT4B MIA3 MIEF1 MIMS1 MINK1 MLEC MLLT1 MON1B MSI2 MTF1 MTIF2 MTRF1L MUC15 MUS81 N4BP2L2 NCKAP5L NCOA3 NCOA6 NCSTN NDUFAF4 NECTIN2 NECTIN3 NEK6 NEU1 NFE2L3 NFIB NGFR NIBAN1 NID1 NIPAL3 NISCH NOL11 NOL4L NOP14 NPFFR2 NPHP3 NR2F1 NR2F2 NRBP2 NRIP1 NSD1 NSRP1 NT5E NTM NUDT16 OGA OGT OPTN OSER1 OSGIN2 OSTM1 PABPN1 PAIP2 PAK1IP1 PAM PANX1 PARD3 PARP8 PASD1 PBXIP1 PCED1B PCLO PCMTD2 PDAP1 PDCD2 PDE4A PDGFC PDIA4 PDPR PEBP1 PEG10 PEPD PEX11B PEX2 PEX6 PGPEP1 PHACTR4 PHC1 PHF23 PHLDA1 PI4KB PICALM PLAGL2 PLEKHA5 PLEKHA8 PLK2 PLOD1 PLXNA1 PNISR PNRC1 PODXL2 POLR1B POLR3G PON2 POP5 PPCS PPDPF PPP1R9B PPP2R5A PRAME PRDM4 PRKAG2 PROS1 PRPF38A PSAT1 PSD3 PSEN1 PTPN13 PTPN21 PTPRF PURB PXDN RAB13 RAB15 RAB29 RAB5A RABEP1 RABL6 RALBP1 RBM19 RBM25 RBMS3 RCC2 RDH10 RDX REEP3 RETREG2 RFLNB RGS5 RHOB RHOBTB3 RIC8A RICTOR RIMKLB RIOX2 RIPK1 RND3 RNF11 RNF139 RNF19A RNF40 RNF6 RNF7 RNMT RPL11 RPL12 RPL22 RPP25 RPRD1A RPRD2 RRP36 RSL24D1 RTN4 SALL3 SAMD12 SAP30L SAT2 SATB1 SCFD1 SCYL2 SDC3 SDF4 SECISBP2 SECISBP2L SEL1L SEMA3A SEMA3C SEMA3E SEPTIN2 SERP1 SESN2 SETD5 SFXN3 SGK1 SGPL1 SGSM3 SH2B1 SH3D19 SHC1 SIX4 SKA2 SLC11A2 SLC16A9 SLC25A24 SLC2A13 SLC2A3 SLC2A4RG SLC35B2 SLC38A1 SLC38A10 SLC48A1 SLC7A11 SMARCC1 SNAP23 SNX12 SNX16 SNX33 SNX6 SNX8 SORL1 SOS1 SOX12 SOX4 SP100 SPART SPAST SPATS2 SPCS3 SPEN SPG21 SPIRE1 SPR SPRED1 SPRY2 SPRY4 SRP14 SRPK2 SRSF4 SSH2 SSR4 ST3GAL2 STC2 STK10 STK40 STX3 STXBP5 SUDS3 SUPT5H SYAP1 SYBU SYDE1 SYNE1 SYNJ2BP SYT15 TAB3 TAF1 TBC1D2 TBC1D20 TBC1D4 TBC1D9B TBKBP1 TBL1X TCF20 TCF4 TCF7L2 TDRD9 TECPR2 TENT5A TERF2 TET3 TEX10 TGFB2 TGFBR2 TGIF1 TGIF2 TIMP2 TIPARP TLE1 TMBIM6 TMED5 TMED9 TMEM123 TMEM184B TMEM219 TMEM267 TMEM67 TNFAIP1 TNFRSF10D TNIP2 TNRC6A TOB2 TPP1 TPRG1L TRIB3 TRIM37 TRIM38 TRIM41 TRIM44 TRMT11 TRPM7 TRPS1 TSC1 TSC22D1 TSC22D2 TSC22D4 TSPAN9 TTC14 TULP3 UBALD1 UBE2D1 UBE2H UBE2Q2 UBE2W UBTD2 UFL1 UFM1 USP24 UTP25 UTP3 VAC14 VAMP1 VAMP7 VCAN VCPIP1 VDR VPS33A VPS37B VPS39 VTI1B WARS1 WASF1 WDR11 WDR4 WDR81 WDR87 WWP2 YOD1 YPEL5 YTHDC2 YY1 ZBTB1 ZBTB10 ZBTB38 ZBTB40 ZBTB44 ZBTB5 ZBTB7B ZC3H11A ZDHHC9 ZEB2 ZER1 ZFAND3 ZFC3H1 ZFP36L1 ZFP82 ZFYVE1 ZFYVE26 ZKSCAN1 ZKSCAN5 ZKSCAN8 ZMYM2 ZNF107 ZNF121 ZNF146 ZNF148 ZNF181 ZNF197 ZNF221 ZNF227 ZNF234 ZNF251 ZNF254 ZNF260 ZNF281 ZNF283 ZNF292 ZNF302 ZNF345 ZNF394 ZNF404 ZNF45 ZNF493 ZNF518B ZNF529 ZNF566 ZNF567 ZNF568 ZNF607 ZNF608 ZNF644 ZNF664 ZNF667 ZNF680 ZNF738 ZNF740 ZNF829 ZNF844 ZNF91 ZNFX1 ZNHIT1 ZNHIT6 ZRANB2 ZSCAN29
Column: supp_gad.303784.117_Supplemental_Table_S1_RNA-seq.xlsx-shH2AFZ_Up_Genes-id
Caption: Supplemental Material

Genes (739): AAGAB AARS1 AATF ABCD2 ABHD4 ABITRAM ACSL4 ADAM11 ADD1 ADM ADNP AEBP2 AFF1 AGO1 AGPAT3 ALCAM ALDH5A1 ALKBH2 ALS2 AMIGO2 AMOT ANKIB1 ANKRD11 ANKRD40 ANO6 ANXA11 AP2M1 AP3D1 AP5Z1 APBB2 APLP2 APMAP APP ARFGEF2 ARGLU1 ARID1B ARID3B ARL6IP5 ARPC3 ARRDC3 ASB6 ASH1L ASIC1 ASNS ASPHD1 ATF6 ATF6B ATG101 ATG14 ATP6AP1 ATP6V0E1 ATRN ATXN1 ATXN1L ATXN7L3B AZI2 B3GAT3 B4GALT1 B4GALT5 B4GALT6 BACH1 BAG5 BAZ2A BBC3 BBX BCAT1 BCCIP BCL6 BDNF BFAR BICD2 BID BIN1 BIRC2 BIRC3 BLOC1S6 BLTP2 BMPR2 BRD4 BRK1 BRWD3 BSDC1 BTBD3 BTBD7 C22orf39 C2CD2 C6orf120 C8orf33 C9orf78 CABLES1 CACNA2D1 CACUL1 CALCOCO1 CALD1 CAMK1D CAPN5 CARS1 CAV1 CBS CCDC28A CCDC80 CCDC90B CCDC97 CCNYL1 CDC14B CDC42EP1 CDK6 CDKN1B CDKN2B CDV3 CDYL CFAP57 CFDP1 CHAC1 CHAMP1 CHD2 CHD3 CHD7 CHID1 CHPF2 CHRAC1 CITED2 CLCN3 CLCN5 CLCN7 CLDN1 CLPTM1L CLU CMTM3 CMTR2 CNNM1 CNOT12 CNOT4 CNOT8 COG2 COL4A5 COLGALT1 COPS7A COX7A2L COX7C CREBBP CREBRF CRIM1 CRK CSNK1G1 CTR9 CTSA CTSC CTSD CTSF CTTN CTTNBP2NL CUL5 CUTA CUTC DACT1 DCAF10 DCAF5 DCBLD2 DCPH1 DDAH1 DDIT3 DDX18 DDX42 DEF8 DHX34 DKK3 DLC1 DNAJB4 DNAJC10 DNASE2 DOLK DPY19L3 DPYD DUSP16 DUSP22 DUSP5 DYRK1B DZIP1 E2F6 EGLN1 EIF2AK4 EIF2S3 EIF4E2 ELK3 EML4 ENTPD4 EPB41 EPHA5 EPN1 ERCC1 ERF ERGIC2 ERP29 ETS1 EXOC3 EXT1 F2R FAM120AOS FAM168A FAM199X FAM204A FAM217B FAM219B FAM222B FAM32A FAM53C FAM8A1 FAM9C FAT4 FBXL5 FBXO10 FCHO2 FGD6 FKBP14 FKBP15 FOXO3 FOXO4 FRMD5 FRMD6 FRS2 G3BP2 GABARAPL1 GALNT1 GALNT10 GALNT11 GALNT7 GATD1 GCC2 GCLC GCNT2 GDF11 GGA2 GID4 GMIP GNA12 GNS GOLGA1 GOLGA4 GOLGB1 GOLIM4 GON7 GPATCH4 GPCPD1 GPR176 GRB2 GRINA GSE1 GTF2E2 GULP1 H1-2 H2AC6 H2BC12 H2BC5 HABP4 HBP1 HDAC5 HDAC9 HERPUD1 HEXB HEXIM1 HIF1AN HIVEP2 HMG20A HMGA2 HMOX1 HNRNPF HOXC8 HPS1 HSPA5 ID2 IFNAR1 IGF1R IGF2BP3 IGF2R IGFBP3 IL1RAP IL27RA INA INPP4B INPP5K INTS14 IRS1 ISG20L2 ITGA5 ITGAV ITM2B ITM2C ITPR1 IVNS1ABP IWS1 JARID2 JDP2 JMY JTB KBTBD8 KCTD2 KCTD3 KCTD7 KDM3A KDM4A KDM5A KDM6B KIF5A KIRREL1 KITLG KLF3 KLF9 KLHL24 KLHL36 LAMB2 LAMP1 LAPTM4A LATS2 LDB1 LENG8 LIMK1 LIN28B LPGAT1 LRATD2 LRIF1 LRRC4C LRRC8A LRRC8D LRRFIP1 LUZP1 LYSMD3 LZIC LZTFL1 MACF1 MAGI1 MAML1 MAP1LC3A MAP1LC3B MAP2 MAP3K2 MAP4K4 MARCKSL1 MARF1 MARK4 MBNL2 MBTD1 MCCC1 MDK MECP2 MED13L MED15 MED28 MED29 MEF2C MEF2D MEX3C MFAP3 MGAT1 MGAT4B MIA3 MIEF1 MIMS1 MINK1 MLEC MLLT1 MLLT6 MON1B MSI2 MTF1 MTIF2 MTRF1L MUC15 MUS81 N4BP2L2 NATD1 NCKAP5L NCOA3 NCOA6 NCSTN NDUFAF4 NECTIN2 NECTIN3 NEK6 NEU1 NFE2L3 NFIB NGFR NIBAN1 NID1 NIPAL3 NISCH NOL11 NOL4L NOP14 NPFFR2 NPHP3 NR2F1 NR2F2 NRBP2 NRIP1 NSD1 NSRP1 NT5E NTM NUDT16 OGA OGT OPTN OSER1 OSGIN2 OSTM1 PABPN1 PAIP2 PAK1IP1 PAM PANX1 PARD3 PARP8 PASD1 PBXIP1 PCED1B PCLO PCMTD2 PDAP1 PDCD2 PDE4A PDGFC PDIA4 PDPR PEBP1 PEG10 PEPD PEX11B PEX2 PEX6 PGPEP1 PHACTR4 PHC1 PHF23 PHLDA1 PI4KB PICALM PLAGL2 PLEKHA5 PLEKHA8 PLK2 PLOD1 PLXNA1 PNISR PNRC1 PODXL2 POLR1B POLR3G PON2 POP5 PPCS PPDPF PPP1R9B PPP2R5A PRAME PRDM4 PRKAG2 PROS1 PRPF38A PSAT1 PSD3 PSEN1 PTPN13 PTPN21 PTPRF PURB PXDN RAB13 RAB15 RAB29 RAB5A RABEP1 RABL6 RALBP1 RBM19 RBM25 RBMS3 RCC2 RDH10 RDX REEP3 RETREG2 RFLNB RGS5 RHOB RHOBTB3 RIC8A RICTOR RIMKLB RIOX2 RIPK1 RND3 RNF11 RNF139 RNF19A RNF40 RNF6 RNF7 RNMT RPL11 RPL12 RPL22 RPP25 RPRD1A RPRD2 RRP36 RSL24D1 RTN4 SALL3 SAMD12 SAP30L SAT2 SATB1 SCFD1 SCYL2 SDC3 SDF4 SECISBP2 SECISBP2L SEL1L SEMA3A SEMA3C SEMA3E SERP1 SESN2 SETD5 SFXN3 SGK1 SGPL1 SGSM3 SH2B1 SH3D19 SHC1 SIX4 SKA2 SLC11A2 SLC16A9 SLC25A24 SLC2A13 SLC2A3 SLC2A4RG SLC35B2 SLC38A1 SLC38A10 SLC48A1 SLC7A11 SMARCC1 SNAP23 SNX12 SNX16 SNX33 SNX6 SNX8 SORL1 SOS1 SOX12 SOX4 SP100 SPART SPAST SPATS2 SPCS3 SPEN SPG21 SPIRE1 SPR SPRED1 SPRY2 SPRY4 SRP14 SRPK2 SRSF4 SSH2 SSR4 ST3GAL2 STC2 STK10 STK40 STX3 STXBP5 SUDS3 SUPT5H SYAP1 SYBU SYDE1 SYNE1 SYNJ2BP SYT15 TAB3 TAF1 TBC1D2 TBC1D20 TBC1D4 TBC1D9B TBKBP1 TBL1X TCF20 TCF4 TCF7L2 TDRD9 TECPR2 TENT5A TERF2 TET3 TEX10 TGFB2 TGFBR2 TGIF1 TGIF2 TIMP2 TIPARP TLE1 TMBIM6 TMED5 TMED9 TMEM123 TMEM184B TMEM219 TMEM267 TMEM67 TNFAIP1 TNFRSF10D TNIP2 TNRC6A TOB2 TPP1 TPRG1L TRIB3 TRIM37 TRIM38 TRIM41 TRIM44 TRMT11 TRPM7 TRPS1 TSC1 TSC22D1 TSC22D2 TSC22D4 TSPAN9 TTC14 TULP3 UBALD1 UBE2D1 UBE2H UBE2Q2 UBE2W UBTD2 UFL1 UFM1 USP24 UTP25 UTP3 VAC14 VAMP1 VAMP7 VCAN VCPIP1 VDR VPS33A VPS37B VPS39 VTI1B WARS1 WASF1 WDR11 WDR4 WDR81 WDR87 WWP2 YOD1 YPEL5 YTHDC2 YY1 ZBTB1 ZBTB10 ZBTB38 ZBTB40 ZBTB44 ZBTB5 ZBTB7B ZC3H11A ZDHHC9 ZEB2 ZER1 ZFAND3 ZFC3H1 ZFP36L1 ZFP82 ZFYVE1 ZFYVE26 ZKSCAN1 ZKSCAN5 ZKSCAN8 ZMYM2 ZNF107 ZNF117 ZNF121 ZNF146 ZNF148 ZNF181 ZNF197 ZNF221 ZNF227 ZNF234 ZNF251 ZNF254 ZNF260 ZNF281 ZNF283 ZNF292 ZNF302 ZNF345 ZNF394 ZNF404 ZNF45 ZNF493 ZNF518B ZNF529 ZNF566 ZNF567 ZNF568 ZNF607 ZNF608 ZNF644 ZNF664 ZNF667 ZNF680 ZNF738 ZNF740 ZNF829 ZNF844 ZNF91 ZNFX1 ZNHIT1 ZNHIT6 ZRANB2 ZSCAN29
Column: supp_gad.303784.117_Supplemental_Table_S1_RNA-seq.xlsx-shH2AFZ_Up_Genes-annotation
Caption: Supplemental Material

Paper: PMC5828395 (part 2 of 3)
